Gene lists read by software from the paper's tables and supplementary files (Rummagene). Names were converted to human gene symbols, whatever the organism studied; row order is not kept.

Genes (24): CCL1 CCL11 CCL13 CCL14 CCL15 CCL16 CCL17 CCL18 CCL19 CCL2 CCL20 CCL21 CCL22 CCL23 CCL24 CCL25 CCL26 CCL27 CCL28 CCL3 CCL4 CCL5 CCL7 CCL8
Column: PRO-33-e4999.nxml-TABLE_1-Chemokine

Paper: PMC11081419
